Gene lists read by software from the paper's tables and supplementary files (Rummagene). Names were converted to human gene symbols, whatever the organism studied; row order is not kept.

Genes (175): ABCA1 ABCA13 ABCA7 ABCC3 ABI3BP ACAT2 ADAMTS1 ADAMTS15 ADARB2 ADM ADRB1 AGR2 AHRR AKT3 ALDOC ANKRD33B ARHGEF6 ARK2C ARRDC4 ARSB ARSJ B3GNT5 BANK1 BCL2 BDKRB2 BMP4 BMPER C1orf116 C1orf53 C22orf23 CA13 CADM4 CASP1 CASP4 CAV2 CCDC136 CCDC18 CCL20 CCT6B CD22 CDH13 CDH2 CDK14 CES3 CKAP2L CLDN1 CMPK2 COL12A1 COL1A1 COL3A1 CREB3L1 CXADR CYB5R4 CYP24A1 DGKI DHRS2 DRP2 DTX4 DUSP2 EDIL3 EEA1 EFEMP1 EPAS1 ETV5 FAM117A FCGR2B FHAD1 FRMD3 FSIP2 GALNT10 GALNT12 GPR158 GREM2 GSDMC GUCA1B HAL HES2 HMMR HOXC5 HS6ST2 HSPG2 ID3 IGFBP3 IL16 IL7R IQGAP2 KATNAL1 KCNJ12 KCNK2 KIF20B KIF5C LIFR LRRC39 LYN MAGI2 MAP2 MAT1A MEIS3 METTL14 MICB MMP1 NET1 NFATC4 NHS NR6A1 NUF2 NUMBL OSBPL3 PAPSS2 PBK PCDH10 PCDH7 PDE5A PDLIM2 PEX12 PGR PLK2 PLXDC2 PMAIP1 PPARA PPP1R14C PTGER4 PTHLH PTPRB RAB27B RAET1L RELN RGS16 RGS2 RIMS2 RNF150 SATB1 SBK1 SCG5 SCIN SDC2 SEMA3D SEMA6A SGK1 SH2D3C SLC1A3 SLC35C1 SLC39A8 SOAT1 SOCS3 SPTB SRCIN1 SSPN STAG1 SYNPO SYNPO2 TGFB2 THBD TM4SF1 TMED8 TMEM229B TMEM25 TMEM47 TMEM64 TNFRSF11B TOP2A TSC22D3 TSPAN1 TSPAN2 TTK UBE2L6 ULBP2 VCAN VSNL1 WTIP WWC1 YAP1 ZNF385B ZNF462 ZNF85
Column: 13046_2024_3225_MOESM2_ESM.xlsx-Shared_genes-Unnamed_0

Genes (471): ABCA1 ABCB9 ABHD12 ABHD17C ABI2 ACSBG2 ACTRT3 ADGRF4 ADRB1 AFDN AGAP1 AKAP9 ALDH5A1 ALYREF AMOTL1 ANAPC11 ANK2 ANKH ANKMY1 ANKRD13A ANKRD61 ANTXR1 ARF1 ARHGEF1 ARPC5 ASPRV1 ASXL1 ATF6 ATP6V1G2 ATXN2L ATXN7 ATXN7L3 AUTS2 B4GALNT2 BACH1 BAZ2B BCL2L15 BCL3 BEST1 BOD1L1 BPNT2 BRF1 BRI3 BRI3BP BRINP3 BTBD6 BTG1 BTN2A2 C18orf54 C5orf34 CABLES1 CALHM3 CAMK2N1 CBX3 CBX7 CCDC169 CCDC169-SOHLH2 CCDC61 CCDC69 CCNY CD81 CDAN1 CDC42BPB CDC42EP5 CDC42SE2 CDK5RAP2 CDYL CELSR2 CHD7 CHST11 CHST12 CIMIP5 CIT CITED4 CLBA1 CLCN4 CLPP COL16A1 COL18A1 COL7A1 COTL1 CREBBP CRELD2 CRTAP CRYBG3 CSK CTDSP2 CTNND1 CTSD CUL4A CUL5 DAZAP1 DCLRE1C DDX52 DENND10 DEXI DHX36 DHX37 DIP2A DLG3 DMGDH DNAJC14 DNAJC21 DRD2 DUSP28 DUSP7 DUSP8 DVL1 DYRK1A E2F1 ECI1 EEF1A1 EHBP1L1 EHMT2 EID2B EIF2AK1 EMCN ENPP1 ENTPD5 EPHB2 ESR1 EXOC3L4 EXOG EXTL2 FA2H FAABTP FAM120A FAM177A1 FAM193A FAM199X FANCB FBF1 FBRSL1 FBXL6 FBXL8 FBXO45 FGFRL1 FIRRM FLT4 FMNL3 FNDC10 FOXC1 FOXD4L1 FOXRED2 FRMD4A FRMD6 FTH1 FUT2 FUT5 FXR2 GALNT12 GALNT3 GAMT GCNT2 GDPD1 GLDN GNG12 GNL1 GPC6 GPRASP3 GPSM3 GRAMD2A GRIK5 GSG1L GSPT1 GTF2IRD2B H2BC6 HAS3 HGH1 HILPDA HINT1 HMGN3 HNRNPF HOOK1 HOXD12 HS6ST1 HSPG2 ICAM5 IFNGR2 IL17D INTS12 INTS6 IRX2 IRX5 IST1 ITM2B JUND KATNBL1 KCNC3 KCNK12 KDM4B KIF2A KLF11 KLHL22 KLHL26 KLHL36 KNDC1 KRT15 LAMA5 LATS1 LCA5L LDB3 LDLRAD2 LIMK1 LOXL2 LRP8 LRRC4 MAL2 MAN1C1 MAP2K2 MAP3K3 MAP4K4 MAP6D1 MAPK8IP2 MARCHF8 MBD3 MED28 MELTF METRNL METTL18 MGAT1 MGAT4B MICA MIDN MISP3 MKNK2 MKX MLST8 MLYCD MPDU1 MPP7 MPRIP MREG MRPL37 MRTFA MSH2 MTA1 MTCL2 MTCL3 MVD MXD4 MXRA7 MYL12B MYLK NAAA NADK2 NBR1 NDUFAF8 NECAP2 NEK4 NFIL3 NFKBIL1 NHERF2 NICN1 NIPSNAP3B NOTCH4 NOXA1 NPAS1 NPLOC4 NPNT NR2F6 NRARP NRBP2 NRDE2 NTNG1 NTPCR NUCLEOLIN NUDCD2 NUDT13 OCEL1 ORC4 ORMDL1 PABIR1 PARD6G PARL PCBP2 PCDH7 PCDH9 PCGF3 PCLO PDE4DIP PDE8B PDP2 PDXDC1 PEAK1 PHF14 PHLPP1 PIP4K2A PIP4K2C PITPNM2 PKP3 PKP4 PLEKHG4B POLRMT PPP1R12B PPP1R14B PPP1R26 PRCC PREX1 PRICKLE2 PRKACA PRKAR2B PRMT1 PRR7 PRRT1B PSD PSMC1 PSMC6 PSMD5 PSME3IP1 PSORS1C1 PSORS1C2 PTCD3 PTPRS PWWP3B RAB12 RAB15 RAC1 RACK1 RAI1 RASA2 RASGRF2 RCOR1 RDH14 RIC1 RIF1 RIPK1 RIPOR1 RMND5A RMND5B RNASET2 RNF103-CHMP3 RNF24 RNF6 RPL29 RPL38 RSU1 RTL6 RUBCN SDK1 SEPHS1 SERP1 SESN3 SETD1A SH3BP4 SIM2 SIPA1L1 SLC2A4RG SLC2A6 SLC30A7 SLC39A4 SLC46A1 SLC52A2 SLITRK6 SLX9 SMAD9 SMIM13 SMYD2 SND1 SNX30 SOD2 SOHLH2 SPAG1 SPAG17 SPINK5 SPIRE1 SPPL3 SPRED2 SPSB4 SQSTM1 SRCIN1 SRM ST3GAL3 STK11 STK24 STN1 STOX1 STX3 SUV39H2 SYNE1 SYT15 SYT7 TAB2 TACR1 TAF1B TAF3 TAFA5 TBK1 TCAF2 TCF3 TEX38 TGIF1 THSD4 TIMM44 TLE3 TLE5 TLK2 TMBIM6 TMC3 TMEM116 TMEM150A TMEM178B TMEM245 TMEM263 TNFSF10 TNRC6C TOLLIP TPGS1 TPPP TRAK1 TRAPPC5 TRIM28 TRIM47 TRIM66 TRIM73 TSPAN13 TTC9 TUG1 TXNDC5 TXNL4A UBALD2 UBAP2 UBE2A UBE2D2 UBE2Q2 UBTF UCP3 URI1 USP22 USP34 UXS1 VARS1 VEGFB VTCN1 WASHC2A WDFY3 WDR90 WFDC2 WNK2 WTAP XKR6 XYLT1 YAP1 YTHDF1 ZBTB42 ZDHHC18 ZDHHC24 ZFPM1 ZHX1 ZHX1-C8orf76 ZIC1 ZKSCAN1 ZNF106 ZNF395 ZNF469 ZNF483 ZNF496 ZNF540 ZNF541 ZNF571 ZNF607 ZNF623 ZNF714 ZNF777 ZNF821 ZNF837 ZNF865 ZNRF1 ZNRF2 ZSCAN22 ZZEF1
Column: 13046_2024_3225_MOESM3_ESM.xlsx-m6A-hypo_genes-Gene_symbol

Genes (90): AR BAP1 BRCA1 BRD2 BRD4 BRD7 BRD9 CBX3 CDKN1B CDYL2 CEBPA CEBPB CREB1 CTCF E2F1 E2F4 ELF1 ELK1 EP300 ERG ESR1 FGFR1 FOXA1 FOXM1 GABPA GATA3 HCFC1 HDAC1 HDAC2 HEXIM1 JUN JUNB KDM1A KDM5A KDM5B KDM6A KMT2A KMT2B KMT2C LIN9 MAFB MBD3 MED1 MEN1 MTA1 MYC NCAPG NELFA NELFE NR2F2 NRF1 PGR PML POLR2C POU2F1 RAD21 RBMX RBPJ RIOX2 RUVBL2 SFPQ SIN3A SIN3B SMAD3 SMARCA4 SMC1A SREBF2 SRF STAG2 STAT3 STAT5A TCF7 TCF7L2 TEAD1 TEAD4 TFAP2C TFE3 TP53 TRIM25 WDR77 WWTR1 XBP1 XRCC4 XRCC6 YAP1 YY1 ZBTB40 ZFX ZNF143 ZNF217
Column: 13046_2024_3225_MOESM5_ESM.xlsx-CHIP-Atlas-Antigen

Paper: PMC11577812 (part 2 of 2)
